Paper: PMC4928315
Gene lists read by software from the paper's tables and supplementary files (Rummagene). Names were converted to human gene symbols, whatever the organism studied; row order is not kept.

Column: 12983_2016_161_MOESM3_ESM.xlsx-Sheet1-Unnamed_0
Genes (17): TAS2R60, TAS2R39, TAS2R5, TAS2R16, TAS2R10, TAS2R42, TAS2R13, TAS2R14, TAS2R41, TAS2R3, TAS2R40, TAS2R8, TAS2R4, TAS2R1, TAS2R7, TAS2R9, TAS2R38

Column: 12983_2016_161_MOESM3_ESM.xlsx-Sheet1-Giant_Panda
Genes (12): TAS2R38, TAS2R7, TAS2R3, TAS2R4, TAS2R40, TAS2R8, TAS2R10, TAS2R39, TAS2R41, TAS2R42, TAS2R9, TAS2R1
